Paper: PMC6724717
Source: Rummagene, which extracts columns of genes from supplementary tables. Genes are given as human symbols even where the study used another organism, and not in the table's order.

Column: Table_1.docx-0-Gene
Caption: adaptor protein (MyD88) genes previously associated with injury/damage and immunity in these cells (39–42) (**Supplementary Table S1**)  Primer sequence of genes associated with injury/damage and immunity used in this study  Click here for additional data file
Genes (5): MYD88, IL22, TOLLIP, CCL2, CXCR4
